Gene lists read by software from the paper's tables and supplementary files (Rummagene). Names were converted to human gene symbols, whatever the organism studied; row order is not kept.

Genes (10): CCL11, CCL3, CCL4, IL10RA, IL12B, IL7, MMP1, SLAMF1, TNFSF11, TNFSF14
Column: ijms-26-05915.nxml-Table_1-Interleukin

Genes (33): ADA, CASP8, CCL20, CCL3, CCL4, CD40, CD5, CDCP1, CSF1, CXCL10, CXCL11, CXCL8, CXCL9, FGF19, FGF23, HGF, IFNG, IL12B, IL18, IL18R1, IL1A, IL2, IL20, IL22RA1, IL2RB, IL6, NRTN, PA2G4, SIRT2, STAMBP, TNFSF11, TNFSF14, TNFSF9
Column: ijms-26-05915.nxml-Table_2-Cytokine

Paper: PMC12193220
